Gene lists read by software from the paper's tables and supplementary files (Rummagene). Names were converted to human gene symbols, whatever the organism studied; row order is not kept.

Genes (6): VPS4B GAPDH PYGB IFNGR2 STAT6 TICAM1
Column: fimmu-14-1118816.nxml--Gene_Name
Caption: mRNA and counted by the 2−ΔΔCt method. The PCR primer sequences are shown in **Table 1**  Primer list of PCRGAPDHPYGBIFNGR2TICAM1STAT6VPS4B

Paper: PMC10017743
